Paper: PMC6390583
Gene lists read by software from the paper's tables and supplementary files (Rummagene). Names were converted to human gene symbols, whatever the organism studied; row order is not kept.

Column: 41927_2018_31_MOESM1_ESM.docx-0-Kinase
Caption: in biochemical assays utilizing recombinant human JAK kinases. The data is summarized in Table **1**  Table S1. Upadacitinib Kinome Selectivity. Of the kinases in the panel, 14 kinases have an IC50 below 10 μM, but only 2 non-JAK kinases have IC50 values below 1 μM (Rock1 at 0.92 μM and Rock2 at 0.43 μM). JAK activity assays using isolated kinase domains in the presence of 0.1 mM ATP and trFRET kinome profiling were conducted as described previously (17). ATP, adenosine triphosphate; HTRF, homogenous trFRET; IC50, concentration producing 50% inhibition; JAK, Janus kinase; trFRET, time-resolved fluorescence energy transfer. (DOCX 22 kb)
Genes (45): JAK1 DDR1 TYK2 TTK BTK MAP2K2 ALK CSF1R MAP2K1 PTK2 LTK PDGFRB RET LCK BRAF TBK1 MAP2K3 TYRO3 SGK1 CAMK2A MAPK8 MAP4K4 DYRK1B CDK2 DYRK1A CAMKK2 JAK3 JAK2 IKBKE MAPK9 TAOK2 ACVR1 CAMK1D TNK2 MAP4K2 CLK2 STK33 KDR STK16 IGF1R MAP3K10 EGFR FGFR1 GRK5 MST1

Column: 41927_2018_Article_31.nxml--Recombinant_Human_Kinase
Caption: in biochemical assays utilizing recombinant human JAK kinases. The data is summarized in Table **1**  In vitro potency of upadacitinibin Biochemical AssaysAJAK1JAK2JAK3TYK2Engineered Cellular AssaysBa/F3 CellularCytokine Signaling in Human CellsCytokineIL-6OSMEpoIL-2IL-15IFNγIL-4IL-13IL-31
Genes (11): IL31 TYK2 OSM JAK1 IL4 IL15 IL2 JAK2 IL13 IL6 JAK3
